Paper: PMC9869371
Gene lists read by software from the paper's tables and supplementary files (Rummagene). Names were converted to human gene symbols, whatever the organism studied; row order is not kept.

Column: Table1.xlsx-Foglio1-Supplementary_table_S1_Theoretical_coverage_of_genes_in_Ion_Torrent_CVID_panel
Genes (61): IRAK4 TMC8 CD79A LAT BLK IL21 TNFRSF13C IL12B ISG15 NFKB1 MYD88 IFNGR2 RELB CD81 RAC2 IKBKB LRBA NFKBIA IKZF1 TNFSF13B IL12RB1 PTEN PRKCD ICOS TNFRSF17 PIK3CD CD40 TNFRSF13B NFKB2 IFNGR1 PAX5 CHUK CD27 IL21R BTK LYN CD79B TCF3 AICDA IRF2BP2 REL FYN CD19 PLCG2 CD40LG RELA BLNK MAP3K14 TNFSF12 STK4 TNFSF13 UNG TMC6 NFKBIE PIK3R1 CTLA4 NFKBIB VAV1 AKT1 SYK CR2
